Paper: PMC4810080
Gene lists read by software from the paper's tables and supplementary files (Rummagene). Names were converted to human gene symbols, whatever the organism studied; row order is not kept.

Column: pharmaceutics-08-00004.nxml--Gene_Symbol
Caption: expression of these DEGs in psoriasis and melanoma are given in Table 2 and **Table 3**  Differentially Expressed Genes in Primary Melanomas versus Normal Skin. Mean Fold change and p-values for each gene were calculated from at least 2 of the 3 melanoma datasets. Five CYP450 genes and AKR1C3 and SULT2B1 genes were 3-11 fold downregulated in primary melanomas versus normal skinCYP4B1CYP39A1CYP1B1CYP3A4CYP3A5AKR1C3SULT2B1
Genes (7): AKR1C3, CYP1B1, CYP39A1, CYP3A4, CYP3A5, CYP4B1, SULT2B1
